Paper: PMC8077898
Source: Rummagene, which extracts columns of genes from supplementary tables. Genes are given as human symbols even where the study used another organism, and not in the table's order.

Column: 12864_2021_Article_7604.nxml--N
Caption: CNVRs and QTL. As shows in Fig. 3, in Table 3, and in Table **5**  Common and pop_CNVRs for which genes and QTL annotation were available. Complete list of common and pop_CNVRs and QTL_IDs (referring to Bos taurus species) are reported in Supplementary Table 3. QTL_Terms: Trait Names are grouped in Fig. 3 as Traits Type according to Animal Genome Cattle QTL Database. The Table does not include common_CNVRs reported in Table 314PRAG1BIN1SNX13FAM184ATTC27COL22A1DECR1STK3WT15SLC11A1ITGAESPSB1ANO5CD2RUFY3DPP6SPOCK1CD109CRHACCSCITSCARB1HYDINPEG3PDZD2IGF1RNEDD4L2AGBL4ROR1ELL2SH3RF3NUMBL26ACOX1GALNTL6GALNT6NRXN3HNF4AARRB1CNTN5ZCCHC14PCSK6PDLIM1CRTAC1ANGPTL8
Genes (44): GALNTL6 FAM184A BIN1 ITGAE PRAG1 STK3 PCSK6 SH3RF3 WT1 AGBL4 DECR1 NUMBL SLC11A1 CRTAC1 ELL2 PDLIM1 RUFY3 NEDD4L CD2 COL22A1 CD109 NRXN3 SPSB1 CIT SPOCK1 CNTN5 ACCS ZCCHC14 ACOX1 DPP6 SNX13 CRH TTC27 SCARB1 ROR1 PDZD2 IGF1R ANO5 ARRB1 HNF4A HYDIN ANGPTL8 PEG3 GALNT6
